Source: Rummagene, which extracts columns of genes from supplementary tables. Genes are given as human symbols even where the study used another organism, and not in the table's order.

Genes (191): OXR1, PTCHD1, KIF13A, RPGR, GARRE1, RGS7BP, KDM6A, ARB2A, BAALC, RIMS2, ARAF, STK3, EFNA5, NCALD, RIGI, RAD21, UBA2, WDR88, ZFAT, ASAP1, JAK2, HACD4, TEK, ANXA13, TMEM65, ZFP14, CLCN5, TNPO1, CNTNAP1, KCNQ3, ADCY8, ATXN1, CCNB3, ZNF212, CUL1, CDKN2B, RNF38, EFR3A, SREK1IP1, NREP, HAS2, RHOBTB3, DOCK8, H3C2, CDYL, ZNF81, PDE4D, DDX3X, IL1RAPL1, ZNF565, CDH1, CD274, TPMT, FER, BDP1, RNF19A, CYP2B6, LSR, DCAF8L2, CWC27, KIAA0825, ZNF260, PEPD, RASA1, FGFR1, DGKK, ZNF30, STAT3, EZH2, TAF1L, CARMIL1, CEBPA, NIPAL2, MARVELD2, H1-4, ATAD2, AR, GAGE10, LINGO2, ST3GAL1, SHROOM4, MCTP1, CENPK, RASGRF2, DHFR, NQO1, IL6ST, CPQ, MTAP, DMRT1, APC, EZH1, PLAA, FARS2, RNF180, USP9X, DKK4, ARHGEF28, KANK1, ZNF599, GMDS, FAM81B, NRSN1, CCNE1, AKT2, PKD1L3, CIC, CDH17, H3C3, CCNH, ZNF568, EQTN, CSMD3, FBXL17, MYLK4, AMER1, KDM5C, VCAN, NYX, CDKN2A, SMARCA2, PLK2, ZMAT4, FCHO2, CHD1, TSHZ3, AK3, SACK1A, BRCA1, RBM10, CAST, FAAH2, PAX5, ENPP2, ARHGAP35, PPIP5K2, B4GALT1, DMD, AXL, EXT1, ELAVL2, H1-2, AOC3, PTCD2, OC90, PIK3R1, RNF139, TG, ZFHX3, RNF170, EGFR, CHRNB3, CDKAL1, CHST8, TDRD12, PAM, NOB1, ZNF585A, MAP1B, GFOD1, ARSK, DKKL1, FER1L6, EIF1AX, GIMAP8, ANK1, MAP3K1, MOB3B, MAST4, SMC1A, IQGAP2, ADAM9, SCAMP1, IRF4, MTSS1, PDE8B, EEF1E1, CASK, IFT74, SIPA1L3, MTSS2, MSH3, ZHX2, NBN, KMT2B, IPO11, BICRA, UBE2R2, RND2, MYC, BCOR
Column: pone.0245488.s010.xlsx-Gene_panel_results_on_P03-gene
Caption: using a specific targeted gene panel confirmed that the amplification did not encompass ERBB2 (**S6 Table**)  CNAs in P03 detected by gene panel analysis.Results from the gene panel comprising 370 genes including EGFR (chromosome 7) and ERBB2 (chromosome 17) performed on tumour DNA from P03. The amplification of EGFR was confirmed and the amplification onchromsome 17 comprised the genes: STAT3, CNTNAP1, EZH1, AOC3, RND2, BRCA1, but not ERBB2.(XLSX)  Click here for additional data file

Paper: PMC7861431
